Source: Rummagene, which extracts columns of genes from supplementary tables. Genes are given as human symbols even where the study used another organism, and not in the table's order.

Genes (5): CALM2, KCNH2, KCNJ2, KCNQ1, SCN5A
Column: MGG3-8-e1300-s001.xlsx-Supplement_Tabelle-gene
Caption: originally interpreted and reported in the time between December 2001 and November 2018 (Table **S1**)  Table S1  Click here for additional data file

Paper: PMC7506994
